Paper: PMC11555372
Source: Rummagene, which extracts columns of genes from supplementary tables. Genes are given as human symbols even where the study used another organism, and not in the table's order.

Column: 41421_2024_732_MOESM1_ESM.pdf-5-Antibody_name
Genes (6): GAPDH, WT1, CYP17A1, FOXL2, AMH, SOX9
